Paper: PMC10248556
Gene lists read by software from the paper's tables and supplementary files (Rummagene). Names were converted to human gene symbols, whatever the organism studied; row order is not kept.

Column: mmc3.pdf-26-Mapped_Gene; mmc1.pdf-13-Mapped_Gene
Caption: Document S2. Article plus supplemental information
Genes (22): AMIGO1 APOC1 APOE ATP2A1 CCDC77 CPEB3 DRC11 GPR108 GTF3C1 ITPR3 KANSL1 LARP6 LRP1 MAST2 MTFR1L PCDHB16 POLR3G PPFIA1 PTPN11 PTPN18 SAMD3 THAP10

Column: mmc2.xlsx-Table_S8-Unnamed_12
Caption: article, even though they are in introns and UTRs. Thus, we obtain the annotations (**Table S7**)  Data S1. Tables S7–S13, S15–S23, and S29–S31
Genes (20): AMIGO1 AMTN BBS9 CPEB3 DDX27 DRC11 E2F7 GPR108 HIGD1B HPR KANSL1 KMT2D MIMS1 NKX2-5 NOSTRIN OMA1 PGAM1 PTF1A PTPN18 THAP10

Column: mmc2.xlsx-Table_S9-Unnamed_8
Caption: article, even though they are in introns and UTRs. Thus, we obtain the annotations (**Table S7**)  Data S1. Tables S7–S13, S15–S23, and S29–S31
Genes (6): AMIGO1 AMTN BBS9 DRC11 MIMS1 PTPN18

Column: mmc2.xlsx-Table_S15-Unnamed_1; mmc2.xlsx-Table_S16-Unnamed_1
Caption: article, even though they are in introns and UTRs. Thus, we obtain the annotations (**Table S7**)  Data S1. Tables S7–S13, S15–S23, and S29–S31
Genes (179): ABCC10 ABHD17C ABL1 ACER2 ADAMTSL1 ADGRB1 ALOX12 ANAPC15 ANAPC2 ANK1 ANTXR2 APLF ARFGEF1 ARHGAP1 ARHGAP27 ARRDC2 ATL2 ATP12A ATP2A1 ATP2C2 ATP6V0B ATP7B ATP9A AVPR1B BAIAP2L1 BAZ2A BET1 BICD2 BICRAL BORA BPIFB2 BPIFB4 BRI3BP C12orf76 C15orf61 C16orf89 CABCOCO1 COL28A1 CPNE3 DAB1 DAPK1 DNAJC21 FAAP100 FAAP20 FRY FSTL4 G3BP1 GABBR1 GCNT2 GLDC GLYATL3 GNL2 GOSR1 GPC6 GRIA2 GRIA4 GTPBP4 HIGD1B LVRN MELK MGAM MOB1A MOCOS MRPL48 MTHFD1L MTO1 MUC4 MXD4 MYO3A NAAA NCF4 NDUFA10 NECTIN3 NFXL1 NLRP2 NOSTRIN NT5C OGA OMA1 OTOG OTOGL PANK2 PCDHB16 PCMTD1 PGC PHACTR3 PHAF1 PHF21A PHF21B PHLDB3 PKD1L3 PLA2G4E PLA2G4F PLEKHG5 PLEKHH2 PLPBP PMFBP1 PNPLA3 PNPLA7 POC5 POLR3G POMGNT1 POMT1 POMT2 PON2 POU2F3 PPIL2 PPM1B PPP1R12C PPP1R14B PPP1R26 PPP1R9A PPP2R1A PPP2R5A PPP4R4 PPP6R1 PPP6R2 PPWD1 PRC1 PRDM7 PREPL PREX1 PRKAG2 PRKG2 PRMT3 PRMT5 PROM1 PRR5 PRR5-ARHGAP8 PRSS3 PSG6 PSMB4 PSMD3 PSMD6 PTBP3 PTK2 PTK2B PTK7 PTP4A3 PTPN22 PTPN7 PTPN9 PTPRA PTPRB PTPRC PTPRH PTPRN2 PUM1 PXDN PYGL QPCTL R3HCC1L RAB1A RAB31 RAB3D RABGAP1L RAD54L RALGAPA2 RANBP9 RAP1GAP2 RAPGEF1 RAPGEF3 RAPGEF5 RAPGEF6 RAPSN RARB RARG RASA3 RASGRP1 RASIP1 RBCK1 RBP1 SAXO5 SLC7A8 TOMM40 TRAPPC12 TUFT1 VPS35L YTHDF1

Column: mmc2.xlsx-Table_S15-Unnamed_2; mmc2.xlsx-Table_S17-Unnamed_1
Caption: article, even though they are in introns and UTRs. Thus, we obtain the annotations (**Table S7**)  Data S1. Tables S7–S13, S15–S23, and S29–S31
Genes (10): ARL17A ARL17B CABP1 CYB561D1 CYSTM1 LRRC37A2 MTFR1L OR4S1 RMI1 WDR5B

Column: mmc2.xlsx-Table_S15-Unnamed_3; mmc2.xlsx-Table_S18-Unnamed_1
Caption: article, even though they are in introns and UTRs. Thus, we obtain the annotations (**Table S7**)  Data S1. Tables S7–S13, S15–S23, and S29–S31
Genes (37): ABHD8 ADGRF5 ASAH2 ASIC2 BABAM1 CASP7 CHAC2 DAB1 DRC10 FAAP20 FBXO30 GLG1 GLRX GNB1 GNS GOLGA3 GUCY2D HACE1 HACL1 HIGD1B MAPK10 NGDN NOSTRIN OMA1 PHF21A PPWD1 PTCH1 PTPN11 PXDN RASGRP1 RASIP1 RBMS2 TINAGL1 TRAPPC12 VSIR WDR90 WNT11

Column: mmc2.xlsx-Table_S15-Unnamed_4; mmc2.xlsx-Table_S19-Unnamed_1
Caption: article, even though they are in introns and UTRs. Thus, we obtain the annotations (**Table S7**)  Data S1. Tables S7–S13, S15–S23, and S29–S31
Genes (188): ABCB5 ABI1 ACACA ACADVL ACSL5 ADGRB1 AFF3 AGBL1 AGO2 AGT AGXT AK8 ALS2CL ANK1 APLF ARHGAP17 ARNT2 ARSG ASNS ASS1 ATAT1 ATP10A ATP2A1 ATP8B4 ATP9A ATXN2 B2M B3GALNT2 B4GALNT3 BATF2 BCAN BET1 BMP6 BOC BPIFB4 BRME1 C9orf40 CCDC122 CCDC7 CELSR3 COL28A1 CPNE3 DAB1 DAPK1 DISP3 DNAAF8 DOK5 DZIP1L EIF4G3 FAAP100 FAM180A FNBP4 FSTL4 FUBP3 G3BP1 GALNT9 GDI2 GEMIN2 GEMIN5 GGA3 GLDC GLG1 GLYATL3 GMPR2 GNG11 GNS GOLGA2 GPATCH2 GPLD1 GPSM1 GRHL1 GRIN2B GRK4 GSPT1 HACE1 HIGD1B HRG IL34 KRT79 LIMS1 LTA4H LVRN MESD MICOS13 MIMS1 MYL12A MYO9B NDUFS6 NECTIN3 NFX1 NOSTRIN OMA1 OSCP1 OTOGL PAPOLG PCDHB16 PCDHB3 PDE4C PDE6B PHF21A PHF23 PHLPP2 PIGS PIP4K2C PLA2G4F PLPBP PNPLA3 PNPLA7 POLR3G POMGNT1 POMT2 POU2F2 POU2F3 PPARG PPP1R12C PPP1R17 PPP1R26 PPP1R7 PPP1R9A PPP2CB PPP6R1 PPP6R2 PRC1 PRDM9 PREX1 PRKAG2 PRKD3 PRKDC PRMT5 PROM1 PROSER3 PRPF4 PRR5 PRR5-ARHGAP8 PRUNE1 PSMD11 PSMD6 PTBP3 PTDSS1 PTK2 PTK2B PTPA PTPN11 PTPN13 PTPN22 PTPN7 PTPN9 PTPRB PTPRH PTPRJ PTPRM PTPRN2 PUM1 PUS7 PXDN PYGL RAB21 RAB22A RAB27B RAB40C RABEP1 RABGAP1L RAD54L RAD9A RALGAPA2 RAMP2 RANBP9 RAPGEF3 RAPGEF5 RARB RARG RARS1 RASGRF1 RASGRP1 RASIP1 RBL1 RBP1 RCC2 SELENON SNAPC3 SPTAN1 TBCK TMBIM4 TRAPPC12 TRDN VWA7 WEE2 ZMYM6

Column: mmc2.xlsx-Table_S15-Unnamed_5; mmc2.xlsx-Table_S20-Unnamed_1
Caption: article, even though they are in introns and UTRs. Thus, we obtain the annotations (**Table S7**)  Data S1. Tables S7–S13, S15–S23, and S29–S31
Genes (57): ADORA2A AGXT ANK1 ANTXR2 ARHGAP1 ARHGAP21 ARHGAP27 ATP5MC1 B4GALT3 BEND6 BLM BRAF COL28A1 DAB1 FAM221B FUCA1 GCNT7 GMEB2 HIGD1B HSD11B1 KANK3 KCNMB3 KDM7A KLHL3 MDH1 MYBPC3 MYEOV OLFML2B OMA1 OTOG PCNX3 PGAP1 PHAF1 POC5 POMP PPP1R7 PRC1 PRKAA1 PRKACB PROSER3 PSMD6 PTPA PTPN13 PTPRB PTPRH PTPRO RAD54L RAP1GAP RAPGEF5 RMND5B SLC45A1 SNAPC3 SNX15 STOML3 TFRC TRIM31 TRRAP

Column: mmc2.xlsx-Table_S15-Unnamed_6; mmc2.xlsx-Table_S21-Unnamed_1
Caption: article, even though they are in introns and UTRs. Thus, we obtain the annotations (**Table S7**)  Data S1. Tables S7–S13, S15–S23, and S29–S31
Genes (8): KCTD21 LHX9 MAPK8IP3 NAB2 P4HA1 SNRPF TRAIP VDR

Column: mmc2.xlsx-Table_S22-Unnamed_1
Caption: article, even though they are in introns and UTRs. Thus, we obtain the annotations (**Table S7**)  Data S1. Tables S7–S13, S15–S23, and S29–S31
Genes (17): AGXT ANK1 COL28A1 DAB1 HIGD1B OMA1 PPP1R7 PRC1 PROSER3 PSMD6 PTPA PTPN13 PTPRB PTPRH RAD54L RAPGEF5 SNAPC3

Column: mmc2.xlsx-Table_S22-Unnamed_2
Caption: article, even though they are in introns and UTRs. Thus, we obtain the annotations (**Table S7**)  Data S1. Tables S7–S13, S15–S23, and S29–S31
Genes (13): DAB1 GLG1 GNS HACE1 HIGD1B NOSTRIN OMA1 PHF21A PTPN11 PXDN RASGRP1 RASIP1 TRAPPC12

Column: mmc2.xlsx-Table_S22-Unnamed_3
Caption: article, even though they are in introns and UTRs. Thus, we obtain the annotations (**Table S7**)  Data S1. Tables S7–S13, S15–S23, and S29–S31
Genes (69): ADGRB1 ANK1 APLF ATP2A1 ATP9A BET1 BPIFB4 COL28A1 CPNE3 DAB1 DAPK1 FAAP100 FSTL4 G3BP1 GLDC GLYATL3 HIGD1B LVRN NECTIN3 NOSTRIN OMA1 OTOGL PCDHB16 PHF21A PLA2G4F PLPBP PNPLA3 PNPLA7 POLR3G POMGNT1 POMT2 POU2F3 PPP1R12C PPP1R26 PPP1R9A PPP6R1 PPP6R2 PRC1 PREX1 PRKAG2 PRMT5 PROM1 PRR5 PRR5-ARHGAP8 PSMD6 PTBP3 PTK2 PTK2B PTPN22 PTPN7 PTPN9 PTPRB PTPRH PTPRN2 PUM1 PXDN PYGL RABGAP1L RAD54L RALGAPA2 RANBP9 RAPGEF3 RAPGEF5 RARB RARG RASGRP1 RASIP1 RBP1 TRAPPC12

Column: mmc2.xlsx-Table_S22-Unnamed_5
Caption: article, even though they are in introns and UTRs. Thus, we obtain the annotations (**Table S7**)  Data S1. Tables S7–S13, S15–S23, and S29–S31
Genes (17): ANK1 ANTXR2 ARHGAP1 ARHGAP27 COL28A1 DAB1 HIGD1B OMA1 OTOG PHAF1 POC5 PRC1 PSMD6 PTPRB PTPRH RAD54L RAPGEF5

Column: mmc2.xlsx-Table_S22-Unnamed_6
Caption: article, even though they are in introns and UTRs. Thus, we obtain the annotations (**Table S7**)  Data S1. Tables S7–S13, S15–S23, and S29–S31
Genes (11): DAB1 FAAP20 HIGD1B NOSTRIN OMA1 PHF21A PPWD1 PXDN RASGRP1 RASIP1 TRAPPC12

Column: mmc2.xlsx-Table_S22-Unnamed_8
Caption: article, even though they are in introns and UTRs. Thus, we obtain the annotations (**Table S7**)  Data S1. Tables S7–S13, S15–S23, and S29–S31
Genes (11): ANK1 COL28A1 DAB1 HIGD1B OMA1 PRC1 PSMD6 PTPRB PTPRH RAD54L RAPGEF5

Column: mmc2.xlsx-Table_S22-Unnamed_9
Caption: article, even though they are in introns and UTRs. Thus, we obtain the annotations (**Table S7**)  Data S1. Tables S7–S13, S15–S23, and S29–S31
Genes (9): DAB1 HIGD1B NOSTRIN OMA1 PHF21A PXDN RASGRP1 RASIP1 TRAPPC12

Column: mmc2.xlsx-Table_S29-Unnamed_4
Caption: article, even though they are in introns and UTRs. Thus, we obtain the annotations (**Table S7**)  Data S1. Tables S7–S13, S15–S23, and S29–S31
Genes (7): CPEB3 GTF3C1 KANSL1 LARP6 LRRC49 MAST2 SAMD3

Column: mmc2.xlsx-Table_S29-Unnamed_6
Caption: article, even though they are in introns and UTRs. Thus, we obtain the annotations (**Table S7**)  Data S1. Tables S7–S13, S15–S23, and S29–S31
Genes (13): ARL17A ARL17B CCDC163 CPEB3 IL21R KANSL1 LARP6 LRRC37A MAST2 NSF PIK3R3 SAMD3 TESK2
